Paper: PMC12066244 (part 6 of 11)
Gene lists read by software from the paper's tables and supplementary files (Rummagene). Names were converted to human gene symbols, whatever the organism studied; row order is not kept.

Column: FSN3-13-e70239-s001.xlsx-2-Unnamed_158
Genes (47): AKR1B10, APOF, CA5B, CAD, CDK9, COQ2, CTSH, CYP3A4, DDO, DNAJA3, DNAJC9, EIF4H, EP300, EPHB3, FABP3, FEN1, FLNA, GALR2, HFE, HHEX, HTR1F, IGF2, KLKB1, LNPEP, MED29, NCOA2, NTSR2, NUP98, PDS5A, POLG, POLR2F, PRKAG1, PRSS12, PTGES2, PYM1, RAC3, RHOU, RNPEP, RTL1, SCARB1, SEPTIN9, SLC12A4, SRI, SRR, TFB1M, TMPRSS5, YARS2

Column: FSN3-13-e70239-s001.xlsx-2-Unnamed_159
Genes (47): ABCB11, ADPRM, ALB, ASTL, BCL2L1, CAMK1G, CAT, CBR3, CHD6, CORIN, DCK, ENO1, EPRS1, FKBP11, FN1, FOXK2, GLUD2, GUK1, GZMH, H4C11, HHEX, HPGDS, HSPE1, HSPH1, IER3, MED16, MMP2, MRPL13, NOX1, NPY1R, NSF, NSUN2, ODC1, PIGQ, PON1, PRSS8, PSMD10, QRFPR, RAB1B, RAPGEF2, RHO, RTCA, SEL1L, SSTR1, TNC, TOP2A, ZNF346

Column: FSN3-13-e70239-s001.xlsx-2-Unnamed_160
Genes (47): A2ML1, ADH5, ALDH3A2, ANXA4, APOC3, ASCL2, CA7, CASP3, CCNT1, CEL, COPS5, GADD45B, GBA2, GCK, GDE1, GLI3, GPKOW, HEPH, HMGCLL1, HMGCR, HPN, HSPA5, HTR1F, KCNJ2, KIAA2013, LEP, MRPL2, NDUFAF5, NPEPPS, NSF, P4HTM, PPCS, PSME2, RNASEH2A, S1PR4, SDHA, SERPINA9, SGF29, SLC16A6, SLC6A3, SLCO1B1, TIE1, TMPRSS11D, TOX3, TTLL3, XRN1, ZBED6

Column: FSN3-13-e70239-s001.xlsx-2-Unnamed_161
Genes (48): ACAA1, ACSM4, ADGRE1, ADRA2A, ALB, APOD, ATP5PF, BRAF, CD2AP, CEBPA, CERS4, CHAT, COX10, CRAT, CSNK1D, CTSH, CXCL8, DLK1, FASN, GLE1, HACL1, HMOX1, HSPA4, IDI2, IL17A, KLHL13, KNG1, MCTP2, NME8, NSUN4, PDIA5, PPA2, PRKACG, PRSS12, RBBP6, RPN1, SDHB, SEPTIN7, SKAP2, SLC13A2, SLC25A31, SLC2A2, STAT1, STEAP4, TUBAL3, UBL4A, UCP1, UGT2B7

Column: FSN3-13-e70239-s001.xlsx-2-Unnamed_162
Genes (48): ACHE, ADGRG6, ALOX15B, BUD23, CAT, CHD8, CSF2, CTRB1, CYP2R1, DRD3, EPX, F5, FOXP2, GDI2, GLS2, GPR119, HECW1, HFE, HMGCS2, HTR3B, IQCB1, KLK10, MSRA, NKD1, NME8, NPR2, PCBP3, PDXP, PITRM1, PLA2G1B, PRKACA, PSMB7, PSMD10, PTGS2, RAB9A, RCHY1, RPL23A, RPL7A, SLC16A12, SREBF1, STAT1, THBS2, TNS3, TRPC6, UBA6, WDFY2, XPO1, ZNF429

Column: FSN3-13-e70239-s001.xlsx-2-Unnamed_163
Genes (44): ADH7, AIM2, CHD7, CLCN3, COQ2, CTNNBL1, CXCL5, CXCL8, CYP26C1, CYP2A6, D2HGDH, FBL, FH, FLAD1, GGT7, GNPDA2, HTR1A, IDI1, IRAK3, JUN, LDLRAP1, MALT1, MBNL2, MTHFD2, MYO3B, NPAS2, NUBPL, OAS1, PDK3, PIN1, PLEKHA6, PRDM10, RHBDF1, RHOF, SCGB1D2, SETMAR, SLC12A5, SSX5, ST20-MTHFS, STYK1, TAS2R42, TGS1, TIGAR, UBE2E2

Column: FSN3-13-e70239-s001.xlsx-2-Unnamed_164
Genes (48): ACAT1, ACOT11, AKR1B10, ANKRD55, APOA2, ATP2A1, CALR, CWH43, CYP2A6, CYP2C18, DRD3, F10, FITM1, GDPD3, GFM1, GLRX5, H1-3, HELZ, IMPDH1, KLKB1, LYN, MED20, MT-CYB, NOS2, NSUN3, OPN1SW, PCDHGA6, PDSS1, PFKFB4, PKM, PLA2G2E, PMEL, POLD1, POLG, PPP3R1, PTEN, PYCR2, QPRT, RAB14, RXRA, SLC7A8, SQOR, STARD3NL, STRN4, TMPRSS11D, TOP2A, TRH, VAV2

Column: FSN3-13-e70239-s001.xlsx-2-Unnamed_165
Genes (46): ABCG1, ACACB, ACO2, ALOX15B, CALML5, CALR, CAT, CLCN6, COL4A4, CYP7A1, EBPL, EDNRA, ERAP1, FGF14, GAPDH, GPR176, GZMH, HTR1E, INSIG2, LGR5, LIPT2, LRRN2, MAPK6, MASP2, MSRA, NPBWR1, OPRL1, OVCH1, PER1, PPARG, PPIAL4G, PPP2CA, PPP2R2A, PRPSAP2, RAB2B, RPGRIP1L, RUSC1, SAP30BP, SCTR, SERHL2, TNFRSF21, TRAF7, TRPM7, TTL, UGT2B11, VCP

Column: FSN3-13-e70239-s001.xlsx-2-Unnamed_166
Genes (44): AADACL3, ACAA2, AFM, ALLC, ARMC3, ATP5F1B, CASP2, CCL20, CDK17, CDX2, CYP20A1, CYP8B1, DAPK2, DLGAP4, DNAL4, FA2H, FADS1, FAR1, FGB, H4C6, HAO1, HLA-DRB1, ICAM1, IL2, KLK10, KLK15, MAP2K1, MCM6, NPHS2, OAT, PRKAG2, RHBDD3, RPS2, SC5D, SLC12A2, SLC30A1, SMAD5, SP140, TAAR2, TMPRSS11D, TUBA8, UEVLD, UGT2B11, WNT10B

Column: FSN3-13-e70239-s001.xlsx-2-Unnamed_167
Genes (46): ABCG8, ALDH2, ALDH6A1, APRT, ATP6V1B2, BCHE, CALM1, CALR, CAMKV, CCL28, CDH5, CDK4, CPS1, CREG2, CYB5A, CYP4A22, ELOVL2, FOSL1, GPR3, GRID2IP, GSK3B, HK3, KLHDC1, KLK12, LAIR2, MED15, MMP2, MPI, MYO15A, NR1H4, NRAS, OCA2, PNPLA6, RHBDL3, RIOK2, RYR1, SFTPC, SLC1A4, SLC29A2, STEAP4, TMPRSS11D, TOP1MT, TXN2, UTS2B, ZDHHC1, ZNF346

Column: FSN3-13-e70239-s001.xlsx-2-Unnamed_168
Genes (46): ABL1, ALDOB, BLM, CASP7, CAT, CDIP1, CEBPG, CORO7-PAM16, CTRL, CTU1, CYP1A1, CYP24A1, DECR2, DIAPH3, ERCC2, GALR3, GCAT, GRM7, GRP, H2AC8, HLA-C, IGF1, MUC5B, NKX6-2, OGDH, PA2G4, PAPSS1, PDSS1, PEBP4, PPP3CA, PRCP, PTPN11, RXFP3, SLC23A1, SLC2A9, SLC30A4, SLC9B1, SOAT1, STX12, TNFRSF10A, TOP1MT, TRIM41, UBA7, UGT2B10, YARS1, ZFAND2A

Column: FSN3-13-e70239-s001.xlsx-2-Unnamed_169
Genes (46): ABCA2, ALDH3A2, ALOX5, CA12, CASP5, CKMT1B, CNNM3, CPS1, CS, CXCL9, CYP26B1, CYP2B6, DBT, DLG2, EDN3, GJA1, GSTA1, HIVEP1, HMGCLL1, IGLL5, IRAK3, IRS1, LRP2, MAPK3, MAPRE3, MED7, NCOA2, NEU3, NPY4R, NTNG1, NWD2, OBSCN, PLAA, PSKH1, PTPN11, RIOK2, RPS3A, RSPH14, SCP2, SIRT2, SLC1A6, SLC22A5, STEAP3, SYCE2, TAS2R1, TRIM31

Column: FSN3-13-e70239-s001.xlsx-2-Unnamed_170
Genes (44): AASDHPPT, ABHD17A, ACAT1, ADD3, ALOX5, BMP4, CCL11, CD86, CHD7, CHKA, CYP1A1, DLX4, DUSP15, GAPDH, GLUD1, GNAI3, GNPNAT1, HLA-C, HSPA14, IHH, LAP3, LCAT, LOX, MT-ND4, NPEPPS, NR1I2, OPRK1, OVCH1, P2RY1, PARP1, PLA2G2E, PML, PRDM10, PRKCG, PTN, RABL2B, SLC15A5, SLC27A1, SNCA, TPO, TRPV1, TTC24, UBQLN1, UBXN7

Column: FSN3-13-e70239-s001.xlsx-2-Unnamed_171
Genes (46): ACOT1, ALDH3A2, ALG5, AQP3, CPSF3, CTRC, CYP3A4, CYP3A5, CYP4B1, DLAT, ERCC2, F11, FOS, GCK, GOLPH3, GRPR, GZMH, H4C6, HSPA1A, HSPE1, ICAM1, ID2, KLK7, KLKB1, LDHA, LRTOMT, LSM4, NUBP2, PLAT, PLPBP, PPP2CA, PRKAB2, PTPN1, RGS4, RPL3L, SEPHS1, SHMT1, SMAD9, TDP1, TGFB1, TMPRSS2, TPO, VAPA, VTN, WNT3A, XBP1

Column: FSN3-13-e70239-s001.xlsx-2-Unnamed_172
Genes (45): AACS, ACSS2, ACYP1, ADIPOR2, AKR7A2, ALDH18A1, ANKRD1, AQP7, BAAT, BCHE, CACNB3, COQ5, CSNK1A1, CTSA, CXCL13, DAO, DBT, DIRAS1, DPP9, DUOX1, EBF1, EEA1, EGR2, ENTPD2, FFAR1, GPR50, GPX2, HRH4, HTRA4, IL4, KRT73, LACTB2, MED31, MEOX1, PFKFB4, PGC, PPP1R3C, PRSS37, PSMB7, RIDA, SLC9D1, TUBA4A, UGT1A10, VPS13A, WDR64

Column: FSN3-13-e70239-s001.xlsx-2-Unnamed_173
Genes (45): ABCA9, ACAA1, ACAD10, ACSM1, ADRA1B, ANK1, ARF6, CASP3, CFD, CTBP2, DSTN, EIF5A, FDX2, FPR3, GATM, GSK3B, HLA-DOA, HSPA6, KLK12, LEP, LRP1, MOCOS, MYL11, NCOR1, NEU3, NOS2, NPEPPS, OGDH, PCDHGA5, PLB1, PNCK, PNPLA6, PPARGC1A, PRSS12, RPL3, RRM1, SLC2A8, SNCA, SUMF1, TACR3, TAF3, TKFC, TLR10, TMPRSS11D, ZDHHC13

Column: FSN3-13-e70239-s001.xlsx-2-Unnamed_174
Genes (45): AFMID, ALOX12, ATP10A, AUH, BST2, C4BPA, CCNT2, CHEK2, COL1A2, CTNNB1, CYP4F3, CYP4X1, DTWD1, F5, FABP7, FOXI1, GDPD4, H2AC8, HADHB, HEBP1, HGF, HSPE1, HTR4, L2HGDH, MAOA, MAP3K10, MBOAT4, ME1, MED12, MLN, NOS2, PGAM1, PLAU, PPP3R1, PSMA4, PSMB7, PTGIS, SERPINE1, SH3BP5L, SLC25A6, SMARCD3, STRA6, STRIP1, UNG, UROD

Column: FSN3-13-e70239-s001.xlsx-2-Unnamed_175
Genes (43): ABCG5, ACHE, ACP7, ADCY3, CASP9, CXCL6, CYP4F3, DHFR, DIRAS3, EIF5A, ELAC2, FMO3, FRRS1, FTCD, GABARAPL2, GMPS, GPR37, GPT2, GSTA1, HBS1L, HSD3B1, HSF5, KCNIP4, KCTD14, LONRF2, MDH2, PARD6G, PLA2G10, PRSS27, PSMA8, RCL1, REXO4, RGS1, SCP2, SCT, SELENOF, SFTPD, SLC25A12, SMARCAL1, SRPK1, TAS2R14, TXNDC9, UBXN7

Column: FSN3-13-e70239-s001.xlsx-2-Unnamed_176
Genes (42): ABL1, ACER2, ACTR1A, ALOX12, APIP, ASB14, BAIAP2, C3AR1, CAD, CALR3, CELA2B, CHEK1, CMKLR1, CXCL10, DIP2C, DRD4, DSTN, EHHADH, ERAP1, FABP2, FTH1, GSTP1, H4C3, HELZ2, HEXA, ISOC1, ITGA2, KCNC1, KLKB1, MPO, NMNAT3, P4HB, PDSS1, PIGZ, PRSS53, RBL1, SAP30, SERPINB3, STRIP1, STX12, TES, TMPRSS2

Column: FSN3-13-e70239-s001.xlsx-2-Unnamed_177
Genes (43): AASDHPPT, ALDH2, BATF2, CCL2, CHD8, COG2, CRLS1, CTSG, CYP3A5, DNMT1, F8, FCGRT, FLAD1, FOXG1, FOXJ1, GDI2, GIN1, GPX6, IFNA21, LPA, MAVS, MC5R, ME1, MT-ATP6, NADSYN1, NAMPT, OBSL1, PCDH9, PGA4, PKMYT1, PLAAT3, PSMB4, RAB1B, RHBDL3, RXFP4, SERPINA6, SLC7A8, STAT6, TARS2, TH, TYW5, UBE2D2, ZFAND6

Column: FSN3-13-e70239-s001.xlsx-2-Unnamed_178
Genes (43): ABHD11, ACKR3, ALDH3A2, ARF4, ARF6, BBOX1, BRCC3, CBR4, CD40LG, CENPF, COG2, CTBP2, DHX33, ECI2, FOXD4L4, GALK2, GHSR, GLUL, KCNG2, KTI12, LCAT, LPL, MED29, METTL27, MYBL2, OGT, P4HB, PARD6B, PCGF6, PGM2, PLAU, POLR2C, PRCP, PRDX1, PROC, PRSS37, PUDP, RB1, SLC12A8, SLC36A2, VCAM1, XPNPEP1, ZNF346

Column: FSN3-13-e70239-s001.xlsx-2-Unnamed_179
Genes (42): ACTR1A, ADH6, ALOX5, CEBPG, CFD, COL1A2, CYB5D2, CYP26A1, ECI2, EIF2S1, EXOSC4, F5, FABP4, FABP5, FMO2, FOXR1, GLUD2, GPCPD1, HSPA4L, LIPE, MC4R, MED19, MTARC1, NANS, NEK9, NFKBIB, NODAL, OBSCN, PALM3, PDSS2, PLA2G1B, PLAT, PLCXD2, POLE, PRSS36, PTGS2, PYGL, SLC6A9, TRAF2, TRIM6-TRIM34, UGT1A8, VDAC1

Column: FSN3-13-e70239-s001.xlsx-2-Unnamed_180
Genes (42): ACOT1, ADH4, ADRA1B, ADRA2A, ALB, ALDH16A1, AMPD1, AOC2, CASKIN2, CCNA2, CFI, CHAC2, CPT1A, CTRC, CYP1A1, DIAPH3, DPYD, ECHDC2, ELF4, FIGN, FOXL1, FTH1, GPT, GRIN3B, H1-5, HAGH, IFNG, LIPM, MMP25, MT-ND5, NFS1, PRKCG, PTGS2, RETN, SDCBP, SNCA, STEAP3, SYNGR2, TPSAB1, TRMT1L, UROD, ZNF670

Column: FSN3-13-e70239-s001.xlsx-2-Unnamed_181
Genes (42): AK3, AKR1B10, ARL6, BAX, CA14, CELA2A, CLOCK, CXCL16, CYP39A1, DNMT1, EPX, F2RL2, FOXL2, GSTM1, GUSB, H3C4, HHAT, IL3RA, JAML, KCNG1, MCM4, MECOM, NFYB, NPC1, PAICS, PDIA2, PDSS2, PMM2, POLQ, PRPSAP1, RAB36, RHBDF1, RORC, RRM1, SCIN, SLC9A3, SRGAP3, TBK1, TERT, TLR10, TXNDC8, WRN

Column: FSN3-13-e70239-s001.xlsx-2-Unnamed_182
Genes (43): ACOT4, ADRA1D, AGRN, AGT, AVP, CKMT1A, CTSG, EDF1, FLNA, GALR2, GCK, GNA14, GPT, HABP2, HMGCS1, HTR7, IL23A, IMPDH1, KCNG3, LCMT2, LCTL, LSM14B, MAPK13, MMP7, NMI, PDF, PGAM2, PKN2, PLA2G1B, PLA2G6, PP2D1, PRDX3, PRSS36, PSMB2, PTGDR, RHOH, SLC25A11, SLC27A5, SLC5A8, SLC7A11, ST14, THEM4, TP53RK

Column: FSN3-13-e70239-s001.xlsx-2-Unnamed_183
Genes (43): ABCB11, AKR1B10, ATP10A, BSX, CCL21, CDK17, CETN1, COG2, CTRB2, CYB5R4, CYBRD1, DHFR, DLX2, DPYD, F12, FN1, GAST, GLS, GPT2, GPX6, GZMH, IDI1, IKZF5, JAK3, KLK13, KLK3, LPA, LRGUK, MBTPS1, MED30, OTOGL, PCDHB13, PKN1, PTEN, SST, TALDO1, TRAPPC1, TSPOAP1, WDR64, WNK4, WNT5A, YARS1, ZSWIM6

Column: FSN3-13-e70239-s001.xlsx-2-Unnamed_184
Genes (42): AADACL2, AP1S1, CBR1, CD209, CELA2B, CHEK1, CHP1, CYP1A1, DNAJC16, DUSP23, EXOSC7, F8, FGFR2, GAD1, GRPR, GYPC, HBG1, HSPA13, HTRA1, KCNA7, LNP1, MAPK13, MBOAT4, MED27, MST1, MT-CO3, NPAS2, NR0B1, NRIP2, ODC1, PGR, PLAT, PRKCE, PSMA5, RAD51, RETN, TASP1, TMPRSS11D, TOP2B, TUBA1C, UBE2D3, UPK3A

Column: FSN3-13-e70239-s001.xlsx-2-Unnamed_185
Genes (41): ABCG2, ACSM4, ALDH5A1, APOM, ARL11, ARL14, CARS2, CD2AP, COL1A2, CXCR2, ELMO2, FAM221B, FKBP4, FOSB, GPD1L, GRK5, HTR1A, KRABD2, MRPS11, NCAPD3, NCOA2, NPR3, NQO1, PARP1, PCCB, PCK2, PDIA5, PRKCG, PRSS33, QSOX1, RXRA, SIRT4, SLC9C1, ST14, STX1A, TACR1, TGM4, TPSAB1, TRMT61A, VPS50, XRN1

Column: FSN3-13-e70239-s001.xlsx-2-Unnamed_186
Genes (40): ABHD4, ALDH18A1, AMTN, APP, ASPH, CALM2, CHRM3, CPS1, CTH, CTSD, CYP21A2, CYP2A13, CYP8B1, DHRS7B, DPP6, EEF1E1, ERAS, FA2H, GLA, GZMA, HARBI1, LEP, MAPK8IP3, MEP1A, MICB, NPY1R, NUP160, PCK2, PFN4, PROC, PRSS8, PTGS2, RORA, SLC47A2, STAT1, SUGP1, TH, TLR10, UBA1, VAT1

Column: FSN3-13-e70239-s001.xlsx-2-Unnamed_187
Genes (40): ABCF3, AIMP2, CAT, CDAN1, CELA2A, CTIF, CTRC, CTSC, CXCL8, CYB5A, DPH5, EIF3I, F7, FOXR2, GPC2, GPR45, HARBI1, HAS3, IGF1, ITGA2, LMAN2, LPIN2, MELTF, MRPS9, NME5, NPBWR1, NUDT14, PLA2G6, PPCDC, PPP3R1, PYDC1, RAB1A, RHOBTB3, SAXO1, SLC1A3, SLC25A5, SLC2A8, SST, TAC1, TTLL2

Column: FSN3-13-e70239-s001.xlsx-2-Unnamed_188
Genes (41): ABCG2, ADCY6, AIFM1, AIFM3, ASAP3, ATP5F1C, ATP6V1H, CAMK2B, CES2, CNDP1, CTRB1, DNAJB9, DNAJC16, DPYSL3, F5, FUT4, GNPAT, GPR85, GZMM, HABP2, HPS3, HSPA1A, IL13, LEP, MRPL13, NEK6, OSBPL9, PGA4, PIAS4, PLA2G2C, PRKCG, PTGER2, PVR, RND1, SEC11C, SLC2A4, SLC7A2, SRR, STRADA, TARS2, TMED10

Column: FSN3-13-e70239-s001.xlsx-2-Unnamed_189
Genes (42): AANAT, ACHE, ACOT1, ACSM5, AQP4, B4GALNT1, CFTR, CRY1, CS, CTBP2, CYP4F22, ERAP1, FAM220A, GAPDH, GNA11, GPI, GPX4, IMPACT, IMPG2, LCAT, LDHD, MAP1LC3A, MASP2, MED14, MST1, MUTYH, PDF, PDSS2, PKMYT1, PNKP, PPP1R16A, PRSS33, PSMA8, PVR, RALB, RSPH14, STX7, TBL1XR1, TMPRSS5, TUFM, VAMP2, WDR64

Column: FSN3-13-e70239-s001.xlsx-2-Unnamed_190
Genes (41): ANGPT2, BRMS1, C6, CACNB1, CASP8, CDKN3, CELA3A, CLCN7, CNTROB, COQ3, CYP11A1, EP300, FFAR1, GET4, GLB1, HACL1, HDAC9, KLHL13, KLK12, KLK13, KLK15, LMAN2L, MANBA, MC2R, MT-ATP6, ORM1, OXGR1, PARL, PLA2G2C, PLA2G3, RASD1, RIDA, RTL1, SEPHS1, SNRPD3, STS, TNFRSF21, TRH, TRIM49, TSPYL5, YARS2

Column: FSN3-13-e70239-s001.xlsx-2-Unnamed_191
Genes (40): ADCY1, ADI1, ALG1, ANKMY2, AQP7, ARL5A, BCL6B, CLCN6, CYP2A13, DSTN, ERAP1, FH, FOS, FOXE3, HP, HSPA6, HTR1A, IGFBP2, KIF2A, MRPL27, NOX3, NRAS, OAT, PCSK1, PEDS1-UBE2V1, PGLYRP3, PIK3C2A, PPM1E, PRDM10, PRSS8, PSMA8, PSMD11, RGS12, RGS20, SATL1, SCAF1, SCIN, SLC47A2, STT3A, WDFY2

Column: FSN3-13-e70239-s001.xlsx-2-Unnamed_192
Genes (41): ACAT1, ACSM4, ADRA2C, AKR1E2, ALOX15B, AVP, AVPR1B, CELA2B, CHRNB3, CISD2, CMA1, CTRB1, CYP1A1, DDX21, DPM1, EIF3I, F10, GADD45G, GP2, GPR132, GPT2, GRM7, H2AC13, KLK2, LAMP1, LNPEP, LRP8, MAP3K8, PDIA4, PSMB2, PSMB5, RAB5B, RBBP6, RPL15, SLC35D2, SLC5A12, STS, TALDO1, TAS2R19, TGFBR2, TRPC7

Column: FSN3-13-e70239-s001.xlsx-2-Unnamed_193
Genes (39): ACACB, AGT, APAF1, ARFGAP3, ATF6, ATP11B, CAP2, CTNNB1, CTR9, DBH, DHRS7B, DPT, ERN2, FA2H, GDPD2, GPR173, GZMA, MAFG, MAP1LC3B, MAPK3, MASP2, MYO1D, NUF2, PDCD2L, PECR, PLA2G2D, POMT1, PROC, PSMA5, REM1, RGS2, SLC30A10, SPG7, STAT3, TGS1, TMPRSS11B, TNNI3, TOP2A, YARS2

Column: FSN3-13-e70239-s001.xlsx-2-Unnamed_194
Genes (40): ADH5, BAAT, BUB1, CCND1, CLEC5A, CNBD2, CTRL, CTSS, CYP27B1, CYP2S1, DTD2, EGFR, EIF3A, ENTPD1, EP300, FABP12, FOXR1, GALR3, GPR85, HAO1, HK2, HLA-B, HNRNPH3, HSPA9, JUN, KLB, KLKB1, MAPK1, MTR, NFYB, NUP42, OAT, OPRK1, P2RY4, PDHX, SCARA3, THBS2, TMPRSS5, ZNF169, ZNF705G

Column: FSN3-13-e70239-s001.xlsx-2-Unnamed_195
Genes (39): ADRA1A, ARL10, ARL4D, ATF4, BAG6, CA12, CELA2A, COG2, CYP4F3, DGAT2, FABP3, FOXL1, GLS, HTR1E, HTR3B, IRS1, KLK15, LIPF, MED20, NCOA5, NPBWR2, PARP10, PHEX, PLK2, PSAP, PVR, QPCT, RAB40B, RAD51B, RHOA, RPL19, SLC12A7, SLC6A18, SRXN1, STAT6, SUGT1, TBXA2R, UBA3, UGT1A7

Column: FSN3-13-e70239-s001.xlsx-2-Unnamed_196
Genes (39): ACTL6B, BRF2, CBR1, CENPV, CLCN5, CST4, CTRL, CXCL10, CYP2J2, CYP3A4, F10, F7, FAXDC2, FLAD1, FOXN1, GGT5, GHRL, GNG13, GNL2, GPR32, H2BC1, HABP2, HRH3, HSPA13, ITFG1, KLK1, LMBRD1, MED20, MINDY1, NDUFS7, NEK8, PAPOLG, PIK3CD, PRSS12, RHOJ, RNASEH1, SNAPC4, SRP19, STAT5B

Column: FSN3-13-e70239-s001.xlsx-2-Unnamed_197
Genes (40): ABHD1, ACSS1, ADHFE1, ALB, ALKBH1, ARB2A, ASF1A, CASP3, COMP, CRKL, CYB5R1, CYP2B6, ELOVL2, FOXC1, FOXL2, FUBP1, GPT, GRHPR, HEXA, HOXC10, HPGDS, IRX1, MLLT1, MYLK, NPL, NTSR2, PAFAH2, PLA2G1B, PPARG, PRDM10, RETN, RHOBTB1, RUSC1, SLC26A4, SLC7A11, STRADB, TBC1D31, UBE3B, XCR1, ZNF507

Column: FSN3-13-e70239-s001.xlsx-2-Unnamed_198
Genes (40): ABCA6, ACOX2, AGO4, ALB, ANGEL2, ANK3, ATP6V0D2, BAG2, CCR3, CDIPT, CTTN, CYP21A2, CYP4A11, EPHA2, FA2H, GPR22, HOXB8, HOXD13, HRH1, IQGAP1, IYD, KLK13, LCK, LDHA, MRPS11, NPS, NRAS, PLA2G5, PLAU, PRDM10, PUDP, PYGB, SHMT2, STAT1, STK26, TXN2, UBD, UGCG, WNT9A, ZMPSTE24

Column: FSN3-13-e70239-s001.xlsx-2-Unnamed_199
Genes (41): CBR1, CDIPT, CMA1, CPS1, CRAT, CYP2A6, DCP2, EPX, ERAP1, GAB2, GCK, GLB1L, H4C2, HSPA13, KCNK18, MCM7, MMP14, MTOR, PAN2, PAPSS2, PCDHGB2, PCK2, PGA3, POLR2L, PPARGC1A, RHOV, RXRA, SIRT1, SKP1, SLC27A1, SLC9D1, SPRY2, TMPRSS11D, TNF, TTL, TUBA3C, TUBA8, TVP23A, UBXN4, ZDHHC13, ZNF512

Column: FSN3-13-e70239-s001.xlsx-2-Unnamed_200
Genes (41): ACBD4, ACSL5, AGXT2, AIM2, ALDH3B2, ALKBH1, BCAT1, BSX, CCR7, DBT, DHX40, DIRAS2, DKC1, FADS1, FOXJ1, FOXR2, FYN, GCK, GHDC, GLO1, IL2, ITGA5, KCNA5, MCM7, NDUFAF5, NDUFS2, NMUR1, SEC61B, SLC1A6, SLC5A1, SLC5A8, SORD, STYXL1, TIMP1, TRH, TRMT61A, TRPC3, UBA52, UBE2K, WFS1, ZNF705G

Column: FSN3-13-e70239-s001.xlsx-2-Unnamed_201
Genes (40): ACSM3, AGXT2, AKR1C3, APAF1, ARMCX3, C5AR1, CA4, DPYSL3, DUOX1, EEF2, EPS8, FASN, FLVCR1, G0S2, GADD45A, HHAT, HRH3, HTRA4, LPCAT1, MAN1A1, NCAPH2, NEK9, NSUN5, OTX1, P2RY1, POLR1F, PRSS12, PSMB2, PTEN, PTP4A1, RAD51, SAMD9, SIRT2, SLC25A6, SLC7A11, STX3, TGFBI, TGM3, TOMM70, TRPS1

Column: FSN3-13-e70239-s001.xlsx-2-Unnamed_202
Genes (41): ACMSD, ADCY9, AGRN, ARL17A, ARPC2, CBL, CES2, CFTR, CHCHD7, CHP1, CS, CYP2A6, FEN1, FOXA1, GDPD5, HSD17B1, IFT122, LIF, LOX, MOGAT2, MT-ND1, NDUFA1, NPAS2, OPN1LW, PGA5, PGLS, PKM, PPP3R1, PRMT8, PSMA5, PTEN, PYGM, RABL2B, RFK, RPAP1, RPAP3, SFXN2, SLC25A43, SLCO1B3, SNCA, TAS2R4

Column: FSN3-13-e70239-s001.xlsx-2-Unnamed_203
Genes (39): ABCC5, ACTBL2, AKR1B10, ATAD3B, CAMKV, CFLAR, CSK, CYP4A11, CYP4A22, DHRS7B, EEF1E1, EFTUD2, EPO, EXOSC10, FOXF1, GABARAPL1, GRM6, HPGDS, HSPE1, IPMK, KLK7, KRABD2, LEMD3, MMEL1, MSH3, NME2, NUDT14, PIK3C2A, POGLUT1, POR, PPIG, RBP7, RTCA, SELE, SIPA1, SLC45A2, SRMS, TUBG1, UROD

Column: FSN3-13-e70239-s001.xlsx-2-Unnamed_204
Genes (40): ABHD10, ALK, ALOX5, AZIN2, CAT, CNTF, COPE, DDAH1, DHFR, FKBP11, FOXE3, HMGCL, IQCB1, KLK2, KLK7, LMAN2, MLN, MT-ND2, NDUFAF5, NOX5, P4HB, PCBP3, PDCD11, POLA1, PON1, PPCS, PROK1, RBP1, RHOQ, ROR1, SH3GL1, SH3GL2, SHMT2, SLC25A4, SLC9A3, SS18, STUB1, TAAR2, TBPL2, TMPRSS5

Column: FSN3-13-e70239-s001.xlsx-2-Unnamed_205
Genes (37): ACAP1, ACER2, AGO2, APRT, ARL13A, ASNS, BAG4, BGLAP, CACNA1I, CAT, CCL19, CDC25A, CLEC18B, CYP26B1, FASN, FLT1, FMO3, GDPD1, GLUL, GPR65, GPT, HACE1, ID1, IGHMBP2, KLK15, KLKB1, LIPE, NQO1, PPM1L, PRSS36, PVR, RNF2, RPL3, SCARB2, SLC30A2, STK17B, SULT2A1

Column: FSN3-13-e70239-s001.xlsx-2-Unnamed_206
Genes (37): ADCY5, AGT, AHR, APRT, ARL1, BRIP1, CFAP298, CNTN3, CRMP1, FOXK1, GBX1, GPC6, GRIK3, HSPG2, HTR3C, KCNAB1, KLKB1, LEP, LIF, LIPK, LONRF3, LPA, LTF, MED31, MUL1, PLD6, POC1B-GALNT4, POLG, PSTPIP2, RRM1, SLC16A4, SLC25A43, SLC27A1, SMAP1, TSHB, TUBA4A, UGT1A7

Column: FSN3-13-e70239-s001.xlsx-2-Unnamed_207
Genes (38): ACOT1, ADGRG6, ALG5, APAF1, ATP7B, BCHE, CCNA1, CLK4, DHPS, ENGASE, ERAP1, F10, GNAI3, GPC6, GPR18, GTF2E2, HOXD12, HSDL2, ITGA2, KCNIP3, KDM8, MED12, MOCOS, NOX1, NUBPL, PDSS1, PPCS, PRKAB2, RBP7, RPL3, SATL1, SELENOT, SLC50A1, SST, TBL1XR1, TEC, TMPRSS9, UBE3B

Column: FSN3-13-e70239-s001.xlsx-2-Unnamed_208
Genes (38): ACOT12, ADH7, ADRA2A, ALDH6A1, BMPR2, CERKL, CFI, CHRNA9, CTSC, DLG2, EIF4E1B, EXOSC9, GMDS, GNG2, GYS1, H2AC12, HMGCS1, ING5, KCNK3, KLK12, LYPLA1, MYLK4, NAPSA, NME5, NOA1, OVCA2, PITRM1, PPT1, REPIN1, REV3L, SLC6A18, SLC6A3, SPEG, TMPRSS2, TRIM21, TXNDC9, UBE2G1, XYLT2

Column: FSN3-13-e70239-s001.xlsx-2-Unnamed_209
Genes (39): ADSS1, AQP11, ARL10, C9, CHRNA3, CYP1A1, CYP46A1, FBL, GPR132, GRIN3B, HIBCH, HMGCS2, HSD3B1, KLK10, LNPEP, MALSU1, MRPL3, NANP, NR2F2, NR3C1, PFKM, PGA3, PLAU, PLB1, POLA2, PRMT7, RAP1B, RETSAT, RGS10, RGS6, RHO, RLBP1, SAE1, SERPINB3, STARD8, TLL1, TSSK1B, UGT2B15, ZFAND2B

Column: FSN3-13-e70239-s001.xlsx-2-Unnamed_210
Genes (38): ACOT7, ALDH18A1, BCL2A1, CCKBR, CCNE1, CHDH, CWC22, GALR3, GHSR, GK5, GLRX5, GPX7, HGF, IDH3B, IFIT1, KLK3, LAMP2, LRP2, MRPL4, NAT8, NEU2, NFKBIL1, OTC, PCSK1, PEX14, POLI, PSKH1, RASL11A, RGS1, RPL7A, RPS6, SCD, SP4, SP5, ST14, STAT5B, TPM4, TRAPPC2

Column: FSN3-13-e70239-s001.xlsx-2-Unnamed_211
Genes (37): ACOT11, AIFM3, CCNA2, CLCN7, CLEC4M, CREM, DRD5, ECI1, EFCAB9, GID8, GZMM, HSD17B13, IDI1, ITK, KITLG, NME2, NPY4R, NR2F1, ODC1, OVCH1, PDIA2, PLA2G10, PLA2G2D, PLD1, PMS2, PPIL1, PRDX5, PRSS1, PRSS36, PSMD7, RBP1, RTL1, SELPLG, SGK2, SLC9A9, TGS1, UGCG

Column: FSN3-13-e70239-s001.xlsx-2-Unnamed_212
Genes (38): ADCY6, ALB, AQP3, BRIP1, CCND1, CDK5, CELA3A, CFI, CHD6, CNN3, CNR2, CORO2A, CTSS, GZF1, HEMK2, HHEX, KDR, MAPK1, MRPL22, MST1, MTOR, MYL12A, NR3C1, OLFML1, PGLYRP4, PLAAT3, PSMB10, PTGER4, RAD51, RGL1, ROCK1, SDR16C5, SLC12A7, ST14, TBC1D24, TNNT3, UHMK1, VTN

Column: FSN3-13-e70239-s001.xlsx-2-Unnamed_213
Genes (34): ACTBL2, ADRA1D, ARG2, C4BPA, CDC73, CDK4, CPA1, CRISP2, CYP26A1, CYP3A5, DHRS1, GNA11, GOT1, GPR150, GZMA, HAND1, HBA1, HELZ2, HK2, HPGD, IDH2, KDM5A, MTR, MUC5B, POR, PRSS12, PTBP1, RAB20, SCG5, SV2C, TBL1X, TXNDC2, UHMK1, WDFY2

Column: FSN3-13-e70239-s001.xlsx-2-Unnamed_214
Genes (35): ACTC1, ARPC4-TTLL3, ASMTL, ATP10A, AVPR1A, CNDP1, FAS, FGF11, FOXA1, FOXE1, GCK, GLRA3, GLUD1, LCMT1, LIN7C, MCAT, MED19, MEOX1, MMP9, MOGAT3, MYH7B, OPA1, PARL, PDHA2, PGAP2, PPARD, PRDX1, PRSS37, PSMB10, RGS9, SLC35G1, SSTR2, TRMT11, WDFY2, ZNF449

Column: FSN3-13-e70239-s001.xlsx-2-Unnamed_215
Genes (36): ACSS2, AGT, CHM, COG2, CYP4X1, FLAD1, FOXC2, FOXF1, H3C10, HRH4, ICAM5, IRS1, KLK3, LMNA, MCM9, MTOR, OGDH, PFKFB2, PGM2, PLAT, PPARG, PPARGC1B, PRIM1, PTEN, PYY, RASD2, REM2, REP15, SLC12A7, SLC7A13, SLC9A5, SMAD2, TBXA2R, THPO, TRIM58, ZNF419

Column: FSN3-13-e70239-s001.xlsx-2-Unnamed_216
Genes (36): AGTR2, ATR, CCNF, CDA, CDKN3, CETN2, CFD, CNTF, DHRS2, DNMT1, ECHDC2, EIF2AK3, ERAP1, F7, FOXN2, GADD45B, GCN1, GPR27, HCAR3, HPGDS, KIR2DL3, MC1R, MKI67, MRPS14, NME5, POR, PPIG, PTH2R, RNF20, SDHB, SETD1A, SLC22A5, SPICE1, STK11, TMPRSS9, TOP2A

Column: FSN3-13-e70239-s001.xlsx-2-Unnamed_217
Genes (37): ACOT7, ADCY3, ALB, ATP6V0D1, BBS2, BCAT1, BMP1, C2orf81, CAT, CDK18, COMT, CPSF3, CRMP1, CXCL16, CYB5R4, DHFR, ELF3, FTL, GAD1, GIN1, GNRHR, HOXA4, KLK1, LIPA, LMAN2L, LPL, MAGOHB, MASP2, MTNR1B, OGDH, PDSS2, RANGRF, ROR1, SLC47A2, TMPRSS2, TNFRSF1A, VCP

Column: FSN3-13-e70239-s001.xlsx-2-Unnamed_218
Genes (36): ADRA2A, ANPEP, APP, AZIN2, CA2, CABP2, CD4, CTRB2, DGAT2, DGAT2L6, DHRS4, DPYSL5, EPHA6, ERP27, F7, GAPDH, GDF15, GPR39, GZMM, KLK2, LRP4, MAP2K5, MCM5, MELK, NDUFAF5, NPY4R, PPARG, PRKAG2, PRKX, PRSS37, RGS7, RUSC1, SEC61B, SLC22A3, TESK2, UBE2D1

Column: FSN3-13-e70239-s001.xlsx-2-Unnamed_219
Genes (34): ALB, ANGPTL3, ANO6, CD2, CFD, COMP, CXCR4, CYP3A43, CYP3A5, HELZ, HPGD, JAK2, KIF11, LNPEP, MAPK15, MBOAT1, MCMDC2, MMAB, MMUT, NDUFAF2, NDUFAF5, NMUR1, OAT, PLA2G6, PLK4, POLE, PRKCG, PRSS1, RNF112, RPL8, SEC61B, SREBF1, TAS2R8, UMPS

Column: FSN3-13-e70239-s001.xlsx-2-Unnamed_220
Genes (36): ACACB, ADCK5, CDC25A, CDK4, CHRM3, CHRND, CPLANE2, DGUOK, DPYSL4, DYNC1H1, EXOSC9, FKBPL, FLT3, FOS, HIBCH, HSP90AA1, KDM5C, KMT2A, LCN1, LYN, MKI67, MT-CYB, MXI1, NR0B1, NSUN4, P4HB, PGPEP1L, PLSCR4, PNOC, PRDX6, RFPL2, SSTR2, TGFB3, TXN, ZDHHC2, ZNF71

Column: FSN3-13-e70239-s001.xlsx-2-Unnamed_221
Genes (36): AQP10, C3, CELA3A, CMPK1, CREG1, CYP2B6, DNAJC19, DUSP10, FABP4, FGD1, FGF8, FLT1, FOXD4, GPR119, GSTM4, KLKB1, MAFK, METTL27, MLNR, MT-ND1, NDUFS2, NR2F1, OPN1MW2, PDIA2, PRDX1, PRSS38, PSMC5, PYCR3, SLC24A1, SLC6A3, SST, TBK1, TIE1, TMPRSS2, TUFM, ZNF729

Column: FSN3-13-e70239-s001.xlsx-2-Unnamed_222
Genes (36): AAAS, ABCG2, ACADS, ANKRD61, CAMKMT, CRLS1, CTSG, DCLK3, DCXR, EXOSC10, FABP3, FGFR2, FLT1, ITGB4, JUN, KDR, KISS1, KLK2, LAP3, NR1H2, OAT, OXTR, PCDHB1, PMEL, RAB2A, RAB9A, RAD51B, RGS20, SLC13A5, SLC2A2, SLC7A5, THY1, TMPRSS2, TNNT1, UMPS, VIPR2

Column: FSN3-13-e70239-s001.xlsx-2-Unnamed_223
Genes (35): ABL2, ALDH18A1, ANKRD52, ASB1, C5, CAT, CHD7, CHEK1, CMA1, CRLS1, CRYM, CRYZL1, DCLK1, DPEP3, EAF2, F7, FA2H, FEN1, FOXG1, GNAQ, GSX2, HK2, IGF1, MC3R, MYH8, NPC2, PDCD11, PRSS37, PSMB10, PSME1, RAD51, RALA, RXRA, SLC22A3, UNG

Column: FSN3-13-e70239-s001.xlsx-2-Unnamed_224
Genes (36): ADSS2, ARG2, CAT, CDK5, CFD, CS, CYP4A11, DNAJB1, DPYD, DSC2, EBF4, F2R, FGF16, FN1, GLUD1, HCAR2, HTR7, IFT140, MCTP2, MDH2, MLYCD, PIK3CA, PPARGC1A, PPCS, PPP1R16A, PRNP, PRSS37, RAD51C, RPL22, SERPIND1, SLC27A5, SNRNP40, TRMT9B, UROD, VTN, VWCE

Column: FSN3-13-e70239-s001.xlsx-2-Unnamed_225
Genes (34): AFMID, APOE, APP, ARL14, B4GALT5, CCNE1, CERK, CFD, COL4A1, CTSA, CYP7B1, DNMT1, FABP6, FASN, GFUS, GPR45, GPX6, HBZ, HERC6, JAK1, LCT, LPAR5, MED27, MED30, NDUFS2, NGF, NPR3, PGPEP1L, PLAT, PREP, PYY, SCG5, SLC5A5, TRIB3

Column: FSN3-13-e70239-s001.xlsx-2-Unnamed_226
Genes (34): ACAA2, ADAM20, ADRB1, AIM2, APP, CARS2, CISD1, CLEC2A, CNR2, CTH, EBF2, EEF1A2, EPHA7, FGF7, GMPR, ITGA10, JDP2, MED27, MYO3B, NR3C1, PCDHGC3, PLA2G4A, PLK1, PRDM10, PTPN11, PYGL, RASL12, RNASEL, SMARCA2, STEAP3, TH, THBS4, ZDHHC9, ZNF507

Column: FSN3-13-e70239-s001.xlsx-2-Unnamed_227
Genes (36): AAAS, ADORA3, CSAD, CXCL10, CYTH2, FECH, FOXC2, GATA3, GCGR, GDI1, GNPAT, GPC6, HACL1, HIBCH, HTT, IGF1, JAK2, MED12, MTR, MYL2, PPM1B, PTPRS, RAD51D, RXFP4, SKAP2, SLC26A7, SLC35D2, SMPDL3B, STMN4, SULT2A1, THBS1, TPSAB1, TSSK1B, UGT2B7, UROD, VEZF1

Column: FSN3-13-e70239-s001.xlsx-2-Unnamed_228
Genes (36): ABCA12, ABCG2, ACKR3, AK8, ATPAF2, BCAT1, BLK, CSRP2, CTRC, CTSG, CYCS, CYP27B1, CYP2A7, DAPK2, DEFA3, DPM1, DRC8, HSD17B10, HTR1A, IL2RG, IRS1, JUN, LEP, MBD3L2, NCBP1, NDRG4, NGB, NR2F2, NSUN3, OAS3, PLA2G3, PSMA3, RBMS1, SCARB2, SEMA3C, SLC26A7

Column: FSN3-13-e70239-s001.xlsx-2-Unnamed_229
Genes (36): ACSM1, ACSM4, CA13, CASP7, CD82, CDK18, CYP2C8, DBT, DECR1, DPYSL5, EP300, FOXL1, FOXN2, GCLM, GDPD1, GSTM5, HAO1, IDNK, ISG15, LCTL, MYO10, MYO15A, NDUFAF4, PAPSS2, PLD1, PNPLA3, PPM1D, PPP1CA, RAF1, SLC7A8, SPTLC3, STAT5A, TAF5L, TNNT1, TRIML1, ZNF532

Column: FSN3-13-e70239-s001.xlsx-2-Unnamed_230
Genes (35): ACOT1, APP, ATP2A1, CDH5, CHP2, CHRNB4, CTRB2, CTSG, CXCL16, CYP4A11, EBF3, ERCC4, FA2H, GDE1, IYD, MAP1LC3C, ME1, MT-CO1, MTOR, OLR1, PIK3CA, PRKAG1, PRKAR2A, PRSS55, PSMD1, PSMG1, RGS2, SEC61B, SLC1A3, SLC2A4, SLC7A1, TGFB1, TRIM7, TSPAN13, TUBB4B

Column: FSN3-13-e70239-s001.xlsx-2-Unnamed_231
Genes (35): ADRA1A, AIFM3, AQP4, AVPR1A, BAAT, CPS1, CYP26B1, ECHDC2, ERMP1, ESD, EXOSC7, FOXL2, FSD2, GZMB, H4C11, HK2, HTR2C, IGFBP2, IGLL1, IL2, IMPDH1, KCNAB3, KLK1, LCK, LMAN2, NACAD, NACC1, NR2C1, PSMB10, SHC1, SLC39A4, SLC9A4, TAS2R31, TOP1, TTBK2

Column: FSN3-13-e70239-s001.xlsx-2-Unnamed_232
Genes (35): ALB, ALDOB, ATP8A1, CA2, CCL11, CHN1, CTRB2, EDN1, EDN2, EP300, ERAP2, FGF5, FKBP4, GLUL, GNB4, GPX8, HSPA12B, KLK12, LAMA3, LRTOMT, MED14, MTNR1B, PLAT, PNPLA2, PPP2R1A, PRKACB, PRSS33, PSMA3, RPS16, SERPINF2, SLC25A5, SLC6A16, SP100, TMPRSS11B, TTF1

Column: FSN3-13-e70239-s001.xlsx-2-Unnamed_233
Genes (33): ACTBL2, ADRA2C, CA5B, CABP1, CD40, CPA2, CTSC, CYP27B1, DAD1, DCP1B, DSTYK, EPHA10, FGD1, GCN1, GNPAT, GPX1, HRH4, IFNAR1, MAP1LC3C, NDUFAF5, NFYA, PGAM1, PLG, POU3F1, PRDM10, PRMT7, PRSS38, RPL22L1, RSBN1, SDHB, SMYD1, TP53, ZDHHC17

Column: FSN3-13-e70239-s001.xlsx-2-Unnamed_234
Genes (33): ABCG2, AGTR2, ARR3, C1QA, CA2, CCNK, CHRNA9, CKB, CYP2B6, CYP2R1, DNMT1, HRH1, LIPM, MED20, MON1B, NIF3L1, NMUR1, NPFFR2, NRIP3, NTS, PFKFB4, PPARG, PRKX, PRSS38, PRSS8, RABAC1, RTL1, SIRT1, TACR3, TIMM17B, TMPRSS11A, TOP2A, TPSAB1

Column: FSN3-13-e70239-s001.xlsx-2-Unnamed_235
Genes (33): ACE, AGO1, BCAT1, CEBPA, CELA2B, CLDN1, CRAT, DHX40, DPYSL4, DRD4, ECHDC2, EPX, FYN, GPC3, GPR173, GPX4, HELZ2, HTR2B, LDHD, MYH9, MYO5A, NDUFS1, NTS, PLAU, PON1, RAC1, RPAP3, RTN4IP1, RUNX2, SERHL2, SORD, TMPRSS2, UNC119

Column: FSN3-13-e70239-s001.xlsx-2-Unnamed_236
Genes (33): ACBD5, ASPG, CHDH, CRAT, CYP3A5, DKC1, EDAR, ENTPD5, F11, FOXN1, FOXR2, FOXS1, FTSJ3, GDPD5, H2AC20, HTR4, JPT1, MLNR, MRPL2, MSH5, PKNOX2, PLD1, PON1, PPAT, PRSS33, PSMD1, REG1A, RHEB, RHOH, SRPK1, TRIB1, TRIO, TRMT9B

Column: FSN3-13-e70239-s001.xlsx-2-Unnamed_237
Genes (34): ABCB11, ACOX1, ALKBH1, ARL17A, CMA1, CRHR1, DNTT, FECH, FGFR4, FOXA3, GJA1, HOXA5, MC5R, MFAP4, MPO, OAT, OCA2, P4HB, PNCK, PROC, PRSS37, PRSS8, PSME1, PTGDS, RHOA, RRAS, SLC2A1, SUV39H2, TAS2R43, TAS2R50, TMLHE, TMPRSS3, TNF, TXN2
